Source: Rummagene, which extracts columns of genes from supplementary tables. Genes are given as human symbols even where the study used another organism, and not in the table's order.

Genes (9): LOC730098 LOC102724594 MYL11 CES4A NUP160 TMEM265 MLF1 GLB1L MTHFD1L
Column: fonc-11-709931.nxml--Gene_Symbol
Caption: these genes were significantly associated with the prognosis of NPC patients (p < 0.05, **Table 2**)  Univariate analysis of the relationship of gene expression with OS in NPCTMEM265NUP160MTHFD1LU2AF1L5GIMAP1.GIMAP5MLF1CES4ALOC730098GLB1LMYLPF

Genes (593): MAP2K6 P2RY12 DAZAP2 CASP1 SNX22 PDCD11 ZNF281 CYSLTR2 TCEANC2 LIPE GPSM3 MED29 FDPS PROSER2 PILRA C16orf54 BSDC1 GASK1A SCAMP5 CD244 TMEM273 IKZF3 BATF NINJ2 LRRK2 RINL SFMBT2 HEXB RFPL2 LOC102724594 RORC B9D1 C2 ASRGL1 SNPH PINX1 ADA2 CD1D MAP3K3 LILRB4 DHX9 CCL23 FLT3LG TFEB PSCA AXL LRPPRC CEBPE NRROS PPP1R36 RIMBP3 GPR150 NUP107 VRK1 CD53 GTSF1 SIRT2 POLR1D IL10RA DTYMK LIN37 BEST1 RGS18 CCR2 FLI1 HOXB2 MAST3 GALNT10 PTPRO TRIM61 EIF3A U2AF1 PDCD1 HLA-DMA SLC5A6 FLACC1 SNAP29 DCANP1 POLE IFNA13 LAPTM5 WDR4 PIP4P2 PHF1 FAM78A CCDC69 PRKACB RAB11FIP5 DYRK1B TADA3 GNAI2 ARHGDIB CAMK1 GEMIN5 MCM6 NCF1 TMEM229B SH3BGRL3 TRAP1 PPM1M SARM1 VASP GPATCH4 SETBP1 RGCC ABI3 IL2RB IQGAP3 AOAH SERBP1 OTUD5 MPEG1 EPRS1 STC2 PLCB2 TTF2 PTPN22 NDC1 MAPK8IP1 KCNRG CD37 POLR1B MSH2 NKX3-1 FNTA MRPS5 IRF5 PECR FTL AGAP2 PPM1G DARS2 CD3G RAD51 DIO1 MXD4 RAI2 GLB1L THEMIS2 FAM162B TTC22 FPR3 SRSF8 SERPINA1 PAK1 MAPK3 C1orf54 RAB37 ECT2L SIGLEC7 NPPC NELL2 MAN2B1 TRIM55 CCR3 PRKDC DYNLT4 RASIP1 PLEKHA2 BRSK1 GIMAP8 RUNDC3B ZNF549 SYT11 GPBAR1 TTC24 MAPRE3 BCL2L1 SHISAL2A ASB2 S100A5 SNX15 PIGC C1QC MCM4 GNGT2 BIN2 DLGAP1 GRB10 NPDC1 CD101 CTSC NIPSNAP3B WDHD1 SERPING1 BKGD PUS1 BCS1L LEF1 EPB41L3 DIPK1A CALHM1 TMEM80 SH2D3C SNAI3 TCN2 FAM219A PROB1 MYO7A TRIM9 GRAP2 CCL24 RAC2 TMEM18 MAP4K2 HOXB4 PIK3R6 LILRB2 LBX2 NHERF1 CST7 ATP12A LY9 EVI2B DCDC2B COTL1 GPR162 NPFFR1 GNB4 E2F1 DEDD2 ZFR2 MARCHF2 CTPS1 DNAJA3 SLC46A3 GOLGA8O HACD4 GPC3 TOR4A MYL11 CYYR1 CHD4 RNF130 ALPL ESPL1 APOA4 COQ10A IFNG TRMT61A PDE7B CNN2 NAA25 LBH GIMAP1-GIMAP5 FOLR2 BLNK ELP3 HDAC5 NDUFA10 SH2D2A MPV17 CCT6A BTN1A1 RAB4B SMR3A NUP160 BTD TMEM176A WAS TFR2 LAYN VMO1 PDK2 MAP4K1 GPRIN3 IL12RB1 TFEC ST8SIA4 FDFT1 RAB3GAP2 MSH6 CD6 NEDD9 JHY TSPAN33 CD68 VWA1 GIMAP7 HNRNPU PHOX2B KIF17 DAB2 SAA2 RHOF ACBD5 M1AP KIF21B ACYP2 GSTCD RHOG IARS2 SLC43A2 FMO5 MCTP1 SLA2 UCK2 MS4A6A UBASH3A WBP2 TMX4 PPP2R2B GPR65 SNX20 CMKLR1 RGL4 ABHD4 HHEX ADAM23 FAM184A C1QB SAA2-SAA4 LYL1 ACRBP LST1 SLX9 P2RY13 TIMCC NR1H2 RNASE6 CDCA7 SLCO2B1 CDH22 HLA-DRB1 IKBIP SRSF2 NAPA SCRT1 ILF2 SASH3 SPI1 CD4 EIPR1 CD33 EIF4EBP1 RASSF9 EVI2A RAB30 TTC16 MAJIN LILRB1 CGN CAMKK2 CDCA4 AIF1 BTN3A2 LTA LDOC1 CCDC28A VEGFB OR2T27 GLIPR2 ANKLE2 ZNF396 BOP1 RTL8C TMEFF2 TSPYL1 NLRC4 CCDC90B SIGLEC10 ANKRD42 BUB3 NAP1L2 HNRNPM SIRPB1 WDR86 MSGN1 OAZ2 TMEM121B PTCD3 TSPAN8 DDX18 C1orf35 GIMAP6 ARHGAP18 CXCR2 CAT POLA1 PTPN18 GART HMGCR NUCB1 PSPC1 PHF7 PTGDR2 TRIR PHOSPHO1 RCAN1 MAN1A1 ZNF286A SLCO4A1 ATP6V0D1 CDYL2 LRMDA PECAM1 HSPD1 IDS FCER1G HSD17B3 MTHFD1L YPEL3 SMAP2 CXCR3 CPNE2 CCT3 TNFSF13 CD2 KCNE3 CTSS SLC22A16 LIMD2 HRH4 DUSP12 CCR1 SPART VRTN LARS1 UQCRC2 ADAP2 TBCE SLC39A1 CNPY3 RFLNB FYN SPATA45 WIPI1 DDX21 MYL1 CYP2E1 MFSD1 FNDC11 CALCA YPEL1 ANXA11 CEACAM3 DENND1C ARHGAP25 TCTA PFAS AFG2B SMCO4 CD74 ACE MPP1 FHL1 SLC9A7 ARID5A KCNJ2 HLA-DMB HCST ARL11 CYTH4 LOC730098 WDR45 CEACAM4 SMPD3 TSR1 CREBL2 POLE2 GNE NMNAT3 CFAP92 CXCR6 SELENOI MLF1 FCGR2B EBP NUP35 CELF2 TLR8 CYBB NXPE3 DOK2 MMP25 TMEM265 STAC LRTOMT EIF3B NAGA ZBED2 CD209 KRT24 COLEC12 PCED1B MAPRE2 ZDHHC2 DKC1 STPG1 ROM1 KCNAB2 NUCLEOLIN SART1 ACER2 SLC8A1 GIMAP1 NFAM1 KCTD21 FGL2 ADAM32 ZMYND15 LHFPL1 PPAT GBP5 PRR29 MCM7 SNX18 KCNA3 TYROBP ARRB2 CSF1R FGD2 ANAPC1 TBX21 RRS1 IL17RA VPS26B KGD4 TTC27 HLX HLA-G LAS1L SLC7A8 SLAMF6 TONSL C1QA CDKL2 ZNF446 PXDC1 GRB2 FST STX11 WIPF1 DDX56 MAGIX DDX39A CCDC159 CCDC88A CCT7 MAML2 RIBC2 SCIMP SLC40A1 EPHA4 SPACA9 IFITM2 POLR3D TESK2 GPR45 C1orf162 TLE5 DCAF4 GLRX SMIM14 MYO1F GRIN3A MARCHF8 CES4A LPAR5 SEPTIN9 CD3E PGBD5 TMEM177 INPP5D IL16 PTPN7 PIM2 RARRES1 CIBAR2 AHCY C3orf18 ALDH3B1 DBP LGR5 FUOM ACTN2 RGS19 ZNF580 LRRC25 YPEL4 SRSF7 TFE3 TCEAL3 TNFSF12 DDO SLAMF7 FGR TENM1 PARVG HLA-DPA1 CHD1L FBN3 PELO
Column: Table_1.xlsx-S-1-Table_S1_601_genes_related_with_recurrence_and_metastasis_with_p_0_01
Caption: Click here for additional data file

Genes (98): MPP1 LOC102724594 TBCE TCN2 IL10RA PTCD3 EIF4EBP1 TMEM121B ZNF549 WDR4 CCR1 WBP2 PPP2R2B ACTN2 BCL2L1 CXCR6 MS4A6A LOC730098 POLR3D ACBD5 CD244 ATP12A CDCA4 FCGR2B FAM162B NUCLEOLIN S100A5 CCR2 MLF1 EPHA4 FHL1 STC2 DTYMK U2AF1 LHFPL1 NUP160 NLRC4 FYN PFAS TIMCC TMEM265 RASSF9 CAMKK2 KIF21B PUS1 TRIM61 ADA2 GLB1L GNGT2 DOK2 SLCO4A1 PHOX2B ANAPC1 CEBPE SCAMP5 FTL LRPPRC FBN3 HNRNPU WIPF1 KGD4 FAM184A P2RY13 ADAM23 CDH22 CTPS1 STAC PINX1 SARM1 DDO LGR5 SYT11 TYROBP CD37 CPNE2 MAML2 MTHFD1L TSR1 SIRPB1 STX11 NPFFR1 SLC39A1 CES4A SERPINA1 SRSF2 CGN TESK2 HEXB PROSER2 RGL4 MYL11 SRSF8 DLGAP1 NDUFA10 ANKRD42 PRKDC FPR3 MFSD1
Column: Table_1.xlsx-S-2-Table_S2_Recurrence_and_metastasis_related_genes_by_Random_Forrest
Caption: Click here for additional data file

Genes (20): CD209 LILRB2 GLB1L SLC9A7 MYL11 NUP160 LOC102724594 CES4A SRSF7 SIRPB1 TMEM265 PIGC LOC730098 PAK1 MLF1 KCNE3 LGR5 MTHFD1L TCN2 CD101
Column: Table_1.xlsx-S-3-Table_S3_Recurrence_and_metastasis_related_genes_by_XGBoost
Caption: Click here for additional data file

Paper: PMC8529178
